Paper: PMC8813921 (part 2 of 2)
Source: Rummagene, which extracts columns of genes from supplementary tables. Genes are given as human symbols even where the study used another organism, and not in the table's order.

Column: 41467_2022_28265_MOESM9_ESM.xlsx-Sheet1-Unnamed_2
Caption: a lesser extent the Eg5 inhibitor STLC, induce cell stress and hence perturb the translatome5**6**  Supplementary Data 6
Genes (861): ABCC10, ABCD4, ABHD12, ABHD14A-ACY1, ABHD17B, ABI1, ABI2, ACAD8, ACADS, ACD, ACP1, ACVR1, ACY1, ADGRA2, ADIPOR1, ADO, AFDN, AGMAT, AGPAT2, AGTRAP, AKIRIN1, AKR1A1, ALDH16A1, ALKBH2, AMD1, ANK1, ANKLE1, ANKRD54, ANXA3, APC, APIP, APLP1, ARAF, ARHGAP45, ARHGEF28, ARL2, ARMC10, ARMCX2, ARPP19, ARRDC2, ASB1, ASCC3, ASMTL, ASPH, ASPM, ASRGL1, ATG5, ATP13A2, ATP2A3, ATP6V0B, ATP8B2, ATP8B3, ATXN7, AZIN1, B4GALNT1, B4GALT7, BABAM2, BAHCC1, BAMBI, BARX1, BAX, BBIP1, BCAR1, BCKDK, BCL7B, BICRA, BID, BIVM, BLM, BLOC1S2, BLOC1S4, BMAL1, BMP2K, BMP6, BNIP2, BORCS8, BRD10, BRI3, BTN3A1, BTN3A2, BTN3A3, C11orf24, C15orf40, C18orf32, C19orf47, C1orf122, C1orf198, C1orf50, C3orf38, C5orf24, C9orf40, CACHD1, CAMK2D, CAMKK2, CAPRIN2, CARD19, CARMIL2, CASD1, CAVIN1, CBLL1, CBR1, CBX6, CCDC18, CCDC32, CCDC51, CCDC80, CCDC85B, CCN2, CCNC, CCNE1, CD24, CD63, CD68, CDAN1, CDC26, CDC37L1, CDC42EP1, CDCA3, CDIP1, CDIPT, CDK4, CDKN2A, CDR2L, CDV3, CELSR3, CEP152, CEP162, CEP20, CEP44, CEP63, CEP76, CERS6, CHCHD10, CHMP1A, CHN1, CLEC2B, CLGN, CLK4, CLPP, CLTB, CMBL, CNOT4, CNOT7, CNST, CNTNAP1, COA4, COG6, COL12A1, COL15A1, COL3A1, COL4A5, COPS9, COQ10B, COQ4, COX19, CPAP, CPEB2, CPNE7, CRCP, CRELD2, CRLF1, CRLF3, CRTC3, CRYZL1, CSNK1E, CSRNP1, CSRNP2, CSTPP1, CTDNEP1, CTIF, CTNS, CUX1, CXADR, CYB5R1, CYB5R4, CYBA, CYLD, CYP2S1, CYTH2, DAP, DAPK3, DCAF11, DCAF12, DCTD, DDAH1, DDAH2, DDHD1, DDI2, DDX59, DDX60L, DEF8, DELE1, DESI1, DGKE, DHRS4, DHRS7B, DHX32, DHX34, DIO2, DIXDC1, DLG4, DMBT1, DMWD, DNAAF10, DNAJA4, DNAJB2, DNMT3A, DOHH, DPH7, DSC2, DTWD2, DTX2, DTYMK, DUS1L, DUS3L, DUSP1, DUSP23, DUSP7, DYNLT1, EBAG9, ECSIT, EFNA4, EIF4EBP2, EIF4G1, ELFN2, ELK1, ELOVL6, EMC10, EMC6, EMC8, EMP2, EPB41, EPHB2, EPN1, EPPK1, ERCC1, ERCC6L, ERGIC1, ETAA1, EXD2, EXO5, EXOSC3, EXOSC5, EZH1, FAAP20, FADS2, FADS3, FAM107B, FAM161A, FAM168B, FAM174C, FAM3A, FAM3C, FASTK, FBXO46, FBXW9, FER, FGF2, FGFR1, FGFR1OP2, FGFRL1, FHL1, FHL3, FHOD3, FIBP, FIZ1, FOSL1, FOXK1, FPGS, FURIN, FXN, FZR1, GABPB1, GABPB2, GALE, GAS2L3, GATM, GCFC2, GCOM1, GCSH, GDPD5, GEMIN7, GEN1, GET4, GFER, GIPC1, GLCCI1, GLI2, GLRX5, GMEB1, GNA11, GNAS, GOLGA7, GOLGA8A, GOLGA8B, GPBP1, GPBP1L1, GPN2, GPX1, GRAMD1A, GRIN2D, GRK6, GTF2E2, GUK1, H1-2, H2AC20, H2AC6, H2AJ, H2AX, H2BC11, H2BC12, H2BC4, H2BC5, H4C14, H4C15, HAPSTR1, HELQ, HGSNAT, HIP1R, HM13, HMGXB4, HOOK2, HPCAL1, HSF2, HYAL2, ICMT, ID1, ID2, IDH3G, IER3, IFRD1, IFT38, IFT54, IFT56, IGFBP4, IKBKE, IL11, IL4R, IMP3, INAVA, INF2, ING1, INSL4, IQCE, ITGBL1, ITPKB, JOSD2, KATNAL2, KAZALD1, KDELR2, KDM2B, KDM4C, KIF26A, KIF7, KLF16, KLHDC3, KLHL15, KYAT3, LAMTOR1, LAMTOR3, LAMTOR4, LDAH, LEPROT, LETM2, LIAT1, LIMK2, LIN37, LOXL3, LPIN1, LRRC24, LRRC57, LRRC8A, LRRC8B, LRRC8C, LTAP1, LTBP3, LTBR, LY6E, LY6K, LZIC, MACROD1, MAD2L1BP, MAFK, MAN1A2, MAP3K6, MAP4, MAP4K2, MAPK8, MAPKAPK2, MATK, MAX, MBD3, MBOAT2, MDFIC, MEAK7, MEI1, MEIS2, METTL18, METTL26, MFSD12, MGAT2, MGAT4B, MGRN1, MIDN, MIEF1, MIF, MKNK2, MMP15, MMP17, MOCS2, MOSPD2, MPG, MPST, MPV17L2, MPZL1, MRFAP1L1, MRGBP, MRPL33, MRPL34, MRPL41, MSH5, MSL3, MTCL1, MTERF3, MTFMT, MTMR9, MYH11, MYO18A, MYO5B, NABP1, NAGLU, NAIP, NARF, NAV2, NBPF14, NBPF15, NBPF20, NBPF9, NCK1, NCOA1, NCS1, NDEL1, NDRG1, NDST1, NDUFB2, NECTIN3, NEDD9, NEURL1, NFIB, NFYC, NGEF, NGLY1, NHSL1, NINJ1, NKIRAS2, NLRP1, NME2, NOC4L, NPHP4, NR2F2, NR2F6, NRM, NUAK1, NUDT1, NYAP2, OBSL1, ODF2L, OGG1, OPLAH, ORMDL1, OSBP2, OSBPL2, OXNAD1, PABIR2, PAK4, PALB2, PAM16, PATZ1, PCGF1, PCK2, PCSK1, PCSK6, PDCD2, PDCD5, PDCD6, PDGFRB, PDLIM7, PDXP, PDZD11, PEA15, PEX1, PFKFB2, PFKFB4, PGAM5, PHC2, PHF20, PHKA1, PHLDA2, PHLPP1, PHTF2, PIAS3, PID1, PIH1D1, PIM2, PIP4P1, PITPNC1, PITX1, PKN3, PKNOX1, PLCB4, PLCL2, PLK3, PLPP1, PLXNA3, PLXNB3, PMEPA1, PNPLA2, PNRC1, POGLUT1, POGLUT2, POLD2, POLD4, POLDIP2, POLR2H, POLR2J2, POLR3F, POU2F1, PPAN-P2RY11, PPIL1, PPP1R11, PPP1R14B, PPP1R15A, PPP1R26, PPP1R35, PPP2CB, PPP2R5E, PRAF2, PRAG1, PRDM10, PRELID1, PRKACB, PRKCH, PRPSAP2, PRR14, PRUNE1, PRXL2C, PSMB2, PSMC3IP, PTDSS2, PTK6, PTPMT1, PUS3, PUSL1, PYURF, QDPR, QNG1, RAB20, RAB22A, RAB27A, RAB3D, RAB6C, RABGAP1L, RABGGTA, RAD17, RAD23A, RAP1B, RAP1GAP, RAP2C, RAPGEF6, RASSF1, RASSF3, RBMS1, RCHY1, REEP3, RELT, REPIN1, REX1BD, RFNG, RGS12, RHOB, RHOBTB1, RHOF, RHOG, RING1, RIT1, RNF126, RNF185, RNF31, RNF38, ROMO1, RP9, RPGR, RPGRIP1L, RPL30, RPP25, RPS26, RPS6KA4, RPS6KB2, RPUSD1, RPUSD3, RSRP1, RTN4, RUFY2, RUNX3, RUSC1, RWDD4, RYBP, SALL4, SAT1, SATB2, SBF2, SCAMP2, SCAND1, SCARA3, SCP2, SCRN3, SDHB, SDR16C5, SERINC2, SETD2, SETD3, SETD7, SFI1, SFMBT2, SGCB, SGO1, SH3GLB1, SH3KBP1, SHISA5, SHPRH, SIGMAR1, SIPA1L2, SIRT6, SIX2, SLC25A20, SLC27A3, SLC2A4RG, SLC2A5, SLC35A2, SLC35B2, SLC35E1, SLC36A1, SLC38A6, SLC39A1, SLC3A1, SLC49A4, SLC52A2, SLC7A5, SLF2, SMAD3, SMAD6, SMIM12, SMIM15, SMPD1, SMS, SNAI2, SNAP29, SNF8, SNRNP25, SNRPG, SNRPN, SNX14, SNX18, SNX8, SORBS3, SOX12, SPHK2, SPOCK1, SPRTN, SPTBN2, SPTSSA, SRF, SRGAP1, SRGN, SRSF2, SRSF8, ST6GALNAC4, STAM2, STAMBPL1, STBD1, STMP1, STRADA, STS, STUB1, STX2, STX7, SUCLG2, SURF2, SYNE2, SYNGAP1, SYNGR2, SYNPO, TADA2B, TAF12, TAF4, TANK, TATDN2, TBC1D10A, TBC1D17, TBP, TBX1, TCEAL8, TCP11L1, TEX261, TFDP2, TFE3, TFEB, TGFBR1, TGIF1, TGIF2, THAP11, THAP3, THG1L, THUMPD1, TIMM8B, TINAGL1, TINF2, TK1, TKFC, TLCD3A, TLE5, TLX3, TM2D3, TMED2, TMED3, TMEM109, TMEM123, TMEM127, TMEM147, TMEM161B, TMEM179B, TMEM184A, TMEM184B, TMEM185A, TMEM185B, TMEM201, TMEM237, TMEM243, TMEM263, TMEM38B, TMEM39A, TMEM39B, TMEM87B, TMEM94, TMUB1, TNFAIP1, TNFAIP3, TNFRSF12A, TNIK, TNNT1, TOB2, TOM1L1, TOM1L2, TOMM40, TOR4A, TP53RK, TPTEP2-CSNK1E, TRAF4, TRAM2, TRANK1, TRAPPC2L, TRAPPC4, TRERF1, TRIAP1, TRIM2, TRIML2, TRMT2A, TRMT61A, TSEN54, TSKU, TSPAN3, TSPYL2, TSPYL4, TSR3, TSTD2, TTL, TUBB6, TUBGCP4, TUBGCP6, TVP23B, TWNK, TXNL4A, TYMP, UAP1L1, UBAC1, UBALD1, UBTD1, UBXN11, UGGT1, ULBP2, UNC93B1, UPK3BL1, UQCC4, URGCP-MRPS24, USF1, USF3, VGLL3, VGLL4, VKORC1L1, VPS13B, VTI1B, WDR19, WDR5, WDR59, WFDC1, WNT5A, WRAP73, WSB2, WTAP, XBP1, XTBD1, YAP1, YDJC, YIPF2, YKT6, YWHAH, ZBTB43, ZBTB47, ZBTB6, ZC2HC1A, ZCCHC4, ZFAND6, ZFAT, ZFP36L1, ZFP36L2, ZFP64, ZFPL1, ZFYVE27, ZHX1, ZMYM3, ZMYND19, ZNF106, ZNF121, ZNF180, ZNF211, ZNF234, ZNF319, ZNF33B, ZNF346, ZNF385A, ZNF398, ZNF420, ZNF462, ZNF48, ZNF503, ZNF552, ZNF57, ZNF587B, ZNF600, ZNF611, ZNF618, ZNF672, ZNF701, ZNF703, ZNF746, ZNF768, ZNF787, ZNHIT3, ZSCAN12, ZSCAN5A, ZYG11A

Column: 41467_2022_28265_MOESM9_ESM.xlsx-Sheet1-Unnamed_3
Caption: a lesser extent the Eg5 inhibitor STLC, induce cell stress and hence perturb the translatome5**6**  Supplementary Data 6
Genes (877): ABCC10, ABCD4, ABHD12, ABHD14A-ACY1, ABHD17B, ABI1, ABI2, ACAD8, ACADS, ACD, ACP1, ACVR1, ACY1, ADGRA2, ADIPOR1, ADO, AFDN, AGMAT, AGPAT2, AGTRAP, AKIRIN1, AKR1A1, ALDH16A1, ALKBH2, AMD1, ANK1, ANKLE1, ANKRD54, ANXA3, APC, APIP, APLP1, ARAF, ARHGAP45, ARHGEF28, ARL2, ARMC10, ARMCX2, ARPP19, ARRDC2, ASB1, ASCC3, ASMTL, ASPH, ASPM, ASRGL1, ATG5, ATP13A2, ATP2A3, ATP5IF1, ATP6V0B, ATP8B2, ATP8B3, ATXN7, AZIN1, B4GALNT1, B4GALT7, BABAM2, BAHCC1, BAMBI, BARX1, BAX, BBIP1, BCAR1, BCKDK, BCL7B, BICRA, BID, BIVM, BLM, BLOC1S2, BLOC1S4, BMAL1, BMP2K, BMP6, BNIP2, BORCS8, BRD10, BRI3, BTN3A1, BTN3A2, BTN3A3, C11orf24, C15orf40, C18orf32, C19orf47, C1orf122, C1orf198, C1orf50, C3orf38, C5orf24, C9orf40, CACHD1, CAMK2D, CAMKK2, CAPRIN2, CARD19, CARMIL2, CASD1, CAVIN1, CBLL1, CBR1, CBX6, CCDC18, CCDC32, CCDC51, CCDC80, CCDC85B, CCN2, CCNC, CCNE1, CD24, CD63, CD68, CDAN1, CDC26, CDC37L1, CDC42EP1, CDCA3, CDIP1, CDIPT, CDK4, CDKN2A, CDR2L, CDV3, CELSR3, CEP152, CEP162, CEP20, CEP44, CEP63, CEP76, CERS6, CHCHD10, CHMP1A, CHN1, CLEC2B, CLGN, CLK4, CLPP, CLTB, CMBL, CNOT4, CNOT7, CNST, CNTNAP1, COA4, COG6, COL12A1, COL15A1, COL3A1, COL4A5, COPS9, COQ10B, COQ4, COX19, CPAP, CPEB2, CPNE7, CRCP, CRELD2, CRLF1, CRLF3, CRTC3, CRYZL1, CSNK1E, CSRNP1, CSRNP2, CSTPP1, CTDNEP1, CTDP1, CTIF, CTNS, CUX1, CXADR, CYB5R1, CYB5R4, CYBA, CYLD, CYP2S1, CYTH2, DAP, DAPK3, DAXX, DCAF11, DCAF12, DCTD, DDAH1, DDAH2, DDHD1, DDI2, DDX59, DDX60L, DEF8, DELE1, DESI1, DGKE, DHRS4, DHRS7B, DHX32, DHX34, DIO2, DIXDC1, DLG4, DMBT1, DMWD, DNAAF10, DNAJA4, DNAJB2, DNMT3A, DOHH, DPH7, DSC2, DTWD2, DTX2, DTYMK, DUS1L, DUS3L, DUSP1, DUSP23, DUSP7, DYNLT1, EBAG9, ECSIT, EFNA4, EIF4EBP2, EIF4G1, ELFN2, ELK1, ELOVL6, EMC10, EMC6, EMC8, EMP2, EPB41, EPHB2, EPN1, EPPK1, ERCC1, ERCC6L, ERGIC1, ETAA1, EXD2, EXO5, EXOSC3, EXOSC5, EZH1, FAAP20, FADS2, FADS3, FAM107B, FAM120B, FAM161A, FAM168B, FAM174C, FAM3A, FAM3C, FASTK, FBXO46, FBXW9, FER, FGF2, FGFR1, FGFR1OP2, FGFRL1, FHL1, FHL3, FHOD3, FIBP, FIZ1, FOSL1, FOXK1, FPGS, FURIN, FXN, FZR1, GABPB1, GABPB2, GALE, GAS2L3, GATM, GCFC2, GCOM1, GCSH, GDPD5, GEMIN7, GEN1, GET4, GFER, GIPC1, GLCCI1, GLI2, GLRX5, GMEB1, GNA11, GNAS, GOLGA7, GOLGA8A, GOLGA8B, GPBP1, GPBP1L1, GPN2, GPX1, GRAMD1A, GRIN2D, GRK6, GTF2E2, GUK1, H1-2, H2AC18, H2AC19, H2AC20, H2AC6, H2AJ, H2AX, H2BC11, H2BC12, H2BC4, H2BC5, H4C14, H4C15, HAPSTR1, HELQ, HGSNAT, HIP1R, HM13, HMGXB4, HMOX2, HNRNPCL2, HOMEZ, HOOK2, HPCAL1, HSF2, HYAL2, ICMT, ID1, ID2, IDH3G, IER3, IFRD1, IFT38, IFT54, IFT56, IGFBP4, IKBKE, IL11, IL4R, IMP3, INAVA, INF2, ING1, INSL4, IQCE, ITGBL1, ITPKB, JOSD2, KATNAL2, KAZALD1, KDELR2, KDM2B, KDM4C, KIF26A, KIF7, KLF16, KLHDC3, KLHL15, KYAT3, LAMTOR1, LAMTOR3, LAMTOR4, LDAH, LENG9, LEPROT, LETM2, LIAT1, LIMK2, LIN37, LOXL3, LPIN1, LRRC24, LRRC57, LRRC8A, LRRC8B, LRRC8C, LTAP1, LTBP3, LTBR, LY6E, LY6K, LZIC, MACROD1, MAD2L1BP, MAFK, MAN1A2, MAP3K6, MAP4, MAP4K2, MAPK8, MAPKAPK2, MATK, MAX, MBD3, MBOAT2, MDFIC, MEAK7, MEI1, MEIS2, METTL18, METTL26, MFSD12, MGAT2, MGAT4B, MGRN1, MIDN, MIEF1, MIF, MKNK2, MMP15, MMP17, MOCS2, MOSPD2, MPG, MPST, MPV17L2, MPZL1, MRFAP1L1, MRGBP, MRPL33, MRPL34, MRPL41, MSH5, MSL3, MTCL1, MTERF3, MTFMT, MTMR9, MYH11, MYO18A, MYO5B, NABP1, NAGLU, NAIP, NARF, NAV2, NBPF14, NBPF15, NBPF20, NBPF9, NCK1, NCOA1, NCS1, NDEL1, NDRG1, NDST1, NDUFB2, NDUFS1, NECTIN3, NEDD9, NEURL1, NFIB, NFYC, NGEF, NGLY1, NHSL1, NINJ1, NKIRAS2, NLRP1, NME2, NOC4L, NPHP4, NR2F2, NR2F6, NRM, NUAK1, NUDT1, NYAP2, OBSL1, ODF2L, OGG1, OPLAH, ORAI1, ORMDL1, OSBP2, OSBPL2, OXNAD1, PABIR2, PAK4, PALB2, PAM16, PATZ1, PCGF1, PCK2, PCSK1, PCSK6, PDCD2, PDCD5, PDCD6, PDGFRB, PDLIM7, PDXP, PDZD11, PEA15, PEX1, PFKFB2, PFKFB4, PGAM5, PHC2, PHF20, PHKA1, PHLDA2, PHLPP1, PHTF2, PIAS3, PID1, PIH1D1, PIM2, PIP4P1, PITPNC1, PITX1, PKN3, PKNOX1, PLCB4, PLCL2, PLK3, PLPP1, PLXNA3, PLXNB3, PMEPA1, PNPLA2, PNRC1, POGLUT1, POGLUT2, POLD2, POLD4, POLDIP2, POLR2H, POLR2J2, POLR3F, POU2F1, PPAN-P2RY11, PPIL1, PPP1R11, PPP1R14B, PPP1R15A, PPP1R26, PPP1R35, PPP2CB, PPP2R5E, PRAF2, PRAG1, PRDM10, PRELID1, PRKACB, PRKCH, PRPSAP2, PRR14, PRUNE1, PRXL2C, PSMB2, PSMC3IP, PTDSS2, PTK6, PTPMT1, PUS3, PUSL1, PYURF, QDPR, QNG1, RAB20, RAB22A, RAB27A, RAB3D, RAB6C, RABGAP1L, RABGGTA, RAD17, RAD23A, RAP1B, RAP1GAP, RAP2C, RAPGEF6, RASSF1, RASSF3, RBMS1, RCHY1, REEP3, RELT, REPIN1, REX1BD, RFNG, RGS12, RHOB, RHOBTB1, RHOF, RHOG, RING1, RIT1, RNF126, RNF185, RNF31, RNF38, ROMO1, RP9, RPGR, RPGRIP1L, RPL30, RPP25, RPS26, RPS6KA4, RPS6KB2, RPUSD1, RPUSD3, RSRP1, RTN4, RUFY2, RUNX3, RUSC1, RWDD4, RYBP, SALL4, SAT1, SATB2, SBF2, SCAMP2, SCAND1, SCARA3, SCNM1, SCP2, SCRN3, SDHB, SDR16C5, SERINC2, SETD2, SETD3, SETD7, SFI1, SFMBT2, SGCB, SGO1, SH3GLB1, SH3KBP1, SHISA5, SHPRH, SIGMAR1, SIPA1L2, SIRT6, SIX2, SLC25A20, SLC27A3, SLC2A4RG, SLC2A5, SLC35A2, SLC35B2, SLC35E1, SLC36A1, SLC38A6, SLC39A1, SLC3A1, SLC49A4, SLC52A2, SLC7A5, SLF2, SMAD3, SMAD6, SMIM12, SMIM15, SMPD1, SMS, SNAI2, SNAP29, SNF8, SNRNP25, SNRPG, SNRPN, SNX14, SNX18, SNX8, SORBS3, SOX12, SPHK2, SPOCK1, SPRTN, SPTBN2, SPTSSA, SRF, SRGAP1, SRGN, SRSF2, SRSF8, ST6GALNAC4, STAM2, STAMBPL1, STBD1, STMP1, STRADA, STS, STUB1, STX2, STX7, SUCLG2, SURF2, SYNE2, SYNGAP1, SYNGR2, SYNPO, TADA2B, TAF12, TAF4, TANK, TATDN2, TBC1D10A, TBC1D17, TBP, TBX1, TCEAL8, TCP11L1, TEX261, TFDP2, TFE3, TFEB, TGFBR1, TGIF1, TGIF2, THAP11, THAP3, THG1L, THUMPD1, TIMM8B, TINAGL1, TINF2, TK1, TKFC, TLCD3A, TLE5, TLX3, TM2D3, TMED2, TMED3, TMEM109, TMEM123, TMEM127, TMEM147, TMEM161B, TMEM179B, TMEM184A, TMEM184B, TMEM185A, TMEM185B, TMEM201, TMEM237, TMEM243, TMEM263, TMEM38B, TMEM39A, TMEM39B, TMEM87B, TMEM94, TMUB1, TNFAIP1, TNFAIP3, TNFRSF12A, TNIK, TNNT1, TOB2, TOM1L1, TOM1L2, TOMM40, TOR4A, TP53RK, TPTEP2-CSNK1E, TRAF4, TRAM2, TRANK1, TRAPPC2L, TRAPPC4, TRERF1, TRIAP1, TRIM2, TRIML2, TRMT2A, TRMT61A, TSEN54, TSKU, TSPAN3, TSPYL2, TSPYL4, TSR3, TSTD2, TTL, TUBB6, TUBGCP4, TUBGCP5, TUBGCP6, TVP23B, TWNK, TXNL4A, TYMP, UAP1L1, UBAC1, UBALD1, UBTD1, UBXN11, UGGT1, ULBP2, UNC93B1, UPK3BL1, UQCC4, URGCP-MRPS24, USF1, USF3, VGLL3, VGLL4, VKORC1L1, VPS13B, VPS52, VTI1B, WDR19, WDR5, WDR59, WFDC1, WNT5A, WRAP73, WSB2, WTAP, XBP1, XTBD1, YAP1, YDJC, YIPF2, YKT6, YWHAH, ZBTB43, ZBTB47, ZBTB6, ZC2HC1A, ZCCHC4, ZFAND6, ZFAT, ZFP36L1, ZFP36L2, ZFP64, ZFPL1, ZFYVE27, ZHX1, ZMYM3, ZMYND19, ZNF106, ZNF121, ZNF180, ZNF211, ZNF234, ZNF251, ZNF319, ZNF33B, ZNF346, ZNF385A, ZNF398, ZNF420, ZNF462, ZNF48, ZNF503, ZNF552, ZNF57, ZNF587B, ZNF600, ZNF611, ZNF618, ZNF672, ZNF701, ZNF703, ZNF746, ZNF768, ZNF787, ZNHIT3, ZSCAN12, ZSCAN5A, ZYG11A
